Paper: PMC10343266
Gene lists read by software from the paper's tables and supplementary files (Rummagene). Names were converted to human gene symbols, whatever the organism studied; row order is not kept.

Column: nutrients-15-02839.pdf-0-Unnamed_1
Genes (5): EPAS1, CEBPB, DDIT3, ATF3, PLK1
